Paper: PMC8213724
Source: Rummagene, which extracts columns of genes from supplementary tables. Genes are given as human symbols even where the study used another organism, and not in the table's order.

Column: 41598_2021_Article_92350.nxml--Zone_I
Caption: core utilizes an in-then-out fuel shuffling scheme as shown in Fig. 9 and Table **6**  Fuel shuffling scheme of the two-batch TOP ATOM coreBurnedA3B4C5C3H4G5G3K3
Genes (6): C2, DIO2, DIO3, F2, F3, PRB3

Column: 41598_2021_Article_92350.nxml--Zone_II
Caption: core utilizes an in-then-out fuel shuffling scheme as shown in Fig. 9 and Table **6**  Fuel shuffling scheme of the two-batch TOP ATOM coreBurnedA3B4C5C3H4G5G3K3
Genes (5): BAG6, C3, C5, GPANK1, KRT3
